Source: Rummagene, which extracts columns of genes from supplementary tables. Genes are given as human symbols even where the study used another organism, and not in the table's order.

Genes (5): C4A, C6, C2, C3, C5
Column: fbioe-13-1494553.nxml-TABLE_2-MoCAP_column_position

Paper: PMC11807968
